Paper: PMC3431331
Gene lists read by software from the paper's tables and supplementary files (Rummagene). Names were converted to human gene symbols, whatever the organism studied; row order is not kept.

Column: pone.0044017.s003.xls-Sheet1-relevant_genes
Caption: iPSCs and differentiated neurons separately; the resulting allele-biased expressed SNP sites are listed in **Table S1**  Heterozygous SNPs showing allele-biased expression. (XLS)  Click here for additional data file
Genes (904): AAK1, ABCC4, ACAD10, ACSL3, ACSL4, ADAM19, ADAMTS20, ADAMTS3, ADARB2, ADD2, ADGRB3, ADGRF3, ADGRG2, ADGRL2, AEBP2, AFF2, AFG2A, AGPAT5, AJAP1, AKAP12, AKAP13, AKAP6, ALPK2, AMMECR1L, AMOT, AMPH, ANK2, ANKDD1B, ANKH, ANKRD27, ANKRD46, ANO4, ANOS1, AOAH, AOPEP, AP1AR, AP1S2, AP2A2, AP3B1, APBB2, APC, APOO, APOOL, APPL2, ARAF, ARFGEF3, ARFIP1, ARHGAP17, ARHGAP19, ARHGAP21, ARHGAP24, ARHGAP32, ARHGAP42, ARHGAP6, ARHGEF10, ARID4B, ARK2C, ARK2N, ARL1, ARL10, ARL15, ARL6, ARMC9, ARNT2, ASAP1, ASCC3, ASIC2, ASXL2, ASXL3, ATAD2B, ATE1, ATF6, ATM, ATOSA, ATP1B3, ATP9B, ATRNL1, ATRX, ATXN3, ATXN7L1, AUH, BABAM2, BACH1, BAZ1A, BBS9, BBX, BCAT1, BEX4, BIVM, BMPR1A, BMPR1B, BORA, BRAF, BRWD3, C14orf39, C1RL, C2orf76, C3orf52, C6orf163, CACHD1, CACNA1A, CACNA1B, CACNA2D1, CACNA2D3, CACNB2, CALD1, CAMK1D, CAMKMT, CAMTA1, CAPZB, CARD11, CARMIL1, CASK, CAT, CBX1, CCDC117, CCDC15, CCDC171, CCDC180, CCDC85A, CCDC88C, CCDC91, CCDC93, CCND2, CCNY, CCSER1, CCT3, CD99L2, CDC42EP3, CDH11, CDH8, CDKAL1, CDO1, CDRT4, CELF2, CENPI, CEP112, CEP192, CEP43, CEP83, CERS6, CERT1, CFAP206, CGNL1, CHCHD3, CHD2, CHEK1, CHFR, CHKA, CHM, CHN1, CHST8, CLASP2, CLCN4, CLEC16A, CLMN, CLMP, CLPB, CLSTN2, CMC1, CNTN3, CNTN4, CNTN5, CNTN6, CNTNAP2, CNTNAP5, COL24A1, COL4A1, COL4A2, COL9A1, COP1, CORO1C, COX10, CPNE8, CRADD, CREB5, CRIM1, CSMD2, CSNK1E, CTNNA2, CTNNA3, CTNNAL1, CTNNBL1, CTNND2, CXADR, CYP4Z1, CYP51A1, DAB1, DACH2, DCC, DCHS1, DCLK1, DDX17, DEPDC1B, DGKB, DIP2A, DIP2B, DISC1, DISP1, DKC1, DLEU7, DLG2, DMD, DMXL1, DNER, DNM3, DNTTIP2, DOCK11, DOCK4, DOCK5, DPF3, DPH3, DPP10, DPPA4, DRD2, DRP2, DTWD2, DUSP16, DYNC2H1, DZIP3, ECT2, EDA, EFCAB14, EFNA1, EFR3A, EGLN1, EIF2S3, EIF4E2, EIF4G3, ELL2, ELMO1, EML1, EML4, ENO1, ENOX1, ENSA, ENTPD4, EPB41L3, EPC2, EPHA3, EPHA4, EPHA5, EPHB1, ERBB4, ERC2, ESRP1, ESRRG, EXO1, EXOC4, EYA2, EYA4, F8, FAM13A, FAM199X, FAM229B, FAM3A, FAM78B, FARP1, FAT3, FBH1, FBLN7, FBXL7, FBXO8, FBXW8, FDX1, FER, FGF13, FGF14, FGF2, FGGY, FHAD1, FHIP1A, FHIT, FHL2, FHOD3, FKBP5, FLNB, FLRT2, FMN1, FMN2, FMNL2, FMO5, FNBP1L, FNDC3B, FOCAD, FOXP1, FRAS1, FRMD3, FRMD4A, FRMPD3, FRMPD4, FUT9, FYN, GABRA3, GALNT10, GALNT13, GALNT14, GALNT17, GALNT18, GAREM1, GATB, GDAP1L1, GEMIN4, GEMIN8, GFRA1, GFRA2, GK, GLB1, GLDC, GLI3, GLIPR2, GLIS3, GLO1, GLS, GNAS, GNG2, GOSR2, GPATCH2, GPC4, GPC6, GPM6B, GPR173, GRIA1, GRIA3, GRIA4, GRIK1, GRIK3, GRIN2A, GRIP1, GSN, GSPT1, GSTO1, GSTO2, GTF2F2, GTPBP4, HAUS6, HDAC2, HDAC8, HEATR3, HEATR9, HELB, HIBCH, HIPK2, HNRNPLL, HS6ST2, HSPH1, IARS1, IDE, IDS, IL1RAPL1, ILRUN, IMMP2L, INO80C, INPP4B, IPO7, IQSEC1, IRS1, ITGA9, ITGB8, JAK1, JAKMIP3, JAM3, KALRN, KANSL1, KAT2B, KAT8, KAZN, KCNB2, KCNH7, KCNIP4, KCNMB2, KCNQ1, KCTD8, KCTD9, KDM1B, KDM4C, KHDRBS3, KIF4A, KLF12, KLF17, KLF7, KLF8, KLHL15, KLHL4, L2HGDH, LAMC2, LARGE1, LATS2, LCOR, LDB2, LDLRAD3, LHFPL1, LIMS1, LIN28A, LINGO2, LIPI, LMX1A, LONRF1, LPP, LRBA, LRIG1, LRP12, LRRC40, LRRC8C, LRRTM4, LSAMP, LUC7L2, MACIR, MAD1L1, MAEA, MAGI1, MAGI2, MAML2, MAML3, MAN2A1, MAP1B, MAP2K4, MAP2K5, MAP4K3, MAP4K4, MAPK10, MAPK4, MAST4, MAT2B, MAU2, MBD5, MCC, MCF2L2, MCM3, MCUR1, MDC1, ME2, MECOM, MED12L, MED14, MEF2A, MELK, MEP1B, MERTK, METAP1, METTL13, METTL8, MFHAS1, MFN2, MGA, MGAT5, MGST1, MID1, MIGA1, MINDY3, MIPEP, MOB1B, MORF4L2, MPP2, MPP7, MRPL33, MRPS28, MSI2, MTA3, MTCL1, MTFR1, MTHFD1, MTHFD1L, MTM1, MTMR12, MTMR7, MTUS2, MYH10, MYO1B, MYO1C, MYO1D, MYSM1, MYT1L, NALF1, NAV2, NBEA, NCALD, NCAM2, NCK2, NCKAP5, NDRG2, NDST1, NDUFAF2, NDUFAF7, NEK4, NELL1, NEO1, NFE2L2, NHSL1, NHSL2, NIN, NKAIN2, NLGN1, NLGN4X, NOSTRIN, NPAS3, NR6A1, NRG1, NRG3, NRXN1, NT5C2, NTAQ1, NTF3, NTM, NTNG1, NTRK2, NUAK1, NUF2, NUP153, NUP214, NUP50, NUP54, NUP62CL, NXT2, OFD1, OPCML, OPHN1, OSGEP, P4HA2, PAG1, PAK2, PAK5, PARD3B, PARP8, PARVA, PATJ, PAX3, PCDH11X, PCDH15, PCDH19, PCDH7, PCDH9, PCNX2, PCSK5, PDE1A, PDE3A, PDE4B, PDE5A, PDGFC, PDHX, PDIA6, PDK3, PDS5B, PDSS2, PDZRN3, PELI2, PEX14, PEX2, PFKFB3, PHACTR2, PIAS1, PIGK, PIP4K2A, PIR, PKD2, PKP4, PLA2R1, PLCB1, PLCL2, PLD5, PLEKHA8, PLEKHM3, PLGRKT, PLS1, PLXDC2, PLXNA2, PNRC2, POGK, POGZ, POLA1, PPFIA1, PPHLN1, PPM1H, PPP1R12B, PPP2R5E, PPP6C, PRCC, PRDM10, PRDX1, PRICKLE2, PRIMA1, PRKACB, PRKCA, PRKCE, PRKD1, PRKG1, PRKN, PRMT7, PROM1, PRPS2, PRRC2C, PRSS23, PSD3, PSMD6, PTBP3, PTCD3, PTCHD4, PTGES3, PTGFRN, PTK2, PTPN2, PTPN4, PTPRD, PTPRG, PTPRK, PTPRM, PTPRN2, PTTG1IP, PUDP, PXK, PYROXD1, RAB17, RAB39B, RAB9A, RAB9B, RABEP1, RABGAP1, RAC1, RAD23B, RAD51B, RAD54B, RALGPS2, RALYL, RASGRF2, RBBP8, RBFOX1, RBFOX3, RBL2, RBM10, RBM41, RBMS1, RBPMS, RCAN2, RCBTB1, RCC2, RERE, RESF1, RFC3, RGS17, RGS7, RHBDD1, RINT1, RMDN1, RMP64, RNF130, RNF144A, RNF150, RNF220, RNF32, RNF4, ROBO1, ROBO2, ROCK2, RORA, RPA3, RPL13A, RPRD2, RPS24, RPS6KA6, RPTOR, RRAGB, RUNX1T1, RUVBL1, RWDD2B, SAMD4A, SARAF, SAXO2, SCAI, SCAMP1, SCAND3, SCML2, SDK1, SEC23IP, SEMA3C, SEMA4D, SEMA5A, SEMA6D, SEPTIN6, SESN1, SFRP2, SGCD, SGCE, SGMS1, SH3BGRL2, SH3BP5, SHC4, SHISA9, SHOC2, SHQ1, SHROOM2, SHROOM3, SHROOM4, SIL1, SKIC3, SLC16A2, SLC25A13, SLC25A24, SLC25A5, SLC25A53, SLC2A13, SLC30A8, SLC35F3, SLC35G6, SLC44A5, SLC4A10, SLC8A1, SLC9A9, SLC9D1, SLCO3A1, SLIT1, SLIT2, SLITRK4, SLX4IP, SMAD2, SMARCA1, SMARCA5, SMARCB1, SMC6, SMCHD1, SMS, SNCA, SNF8, SNRNP35, SNRPN, SNTB1, SNX13, SOBP, SORBS2, SORCS1, SORCS3, SORL1, SOX5, SP1, SPAG17, SPATA13, SPATS2L, SPECC1L, SPIN3, SPINK5, SRD5A1, SRGAP3, SRP72, SRRM4, SSBP3, STAG2, STAU1, STIM2, STK39, STMN2, STOX1, STPG2, STX6, SUCLG2, SUFU, SUMF1, SVIL, SWAP70, SYT1, TAB3, TAF1, TAF1B, TAF1D, TAF3, TAFA4, TANC1, TAOK1, TARBP1, TBC1D1, TBC1D22A, TBC1D31, TBC1D4, TBC1D9, TBL1X, TBL1XR1, TCEAL4, TCFL5, TCP1, TCP11L1, TDP2, TDRKH, TENM2, TENM4, THADA, THSD4, THSD7A, THSD7B, TIAL1, TM9SF2, TMED3, TMEM135, TMEM164, TMEM178A, TMEM68, TMEM98, TMPO, TMPRSS3, TMTC2, TNFAIP8, TNFRSF19, TNIK, TNRC6B, TOPBP1, TPD52, TPM1, TPP2, TPRG1L, TRAF5, TRAPPC2, TRAPPC3, TRIM2, TRIM36, TRMO, TRPM3, TRPS1, TSEN2, TSHZ2, TSPAN13, TSPAN6, TSPAN7, TTC19, TTC28, TTC39C, TTC9, TUBA1C, TUSC3, UBAC2, UBE2E2, UBE2E3, UBE2Z, UBE3D, UBXN2B, UGGT1, UIMC1, ULK4, UNC13A, UNC5C, UNC80, UPF3B, USP10, USP49, USP9X, UST, UTRN, VAT1L, VBP1, VCAN, VIRMA, VSIG10, WASF3, WASHC5, WDR11, WDR44, WDR53, WDR70, WDSUB1, WLS, WNT7A, WWC3, WWOX, XIAP, XKR4, XRN1, XRRA1, YIPF6, YIPF7, YLPM1, YWHAE, ZBTB20, ZBTB33, ZFAND3, ZFAT, ZFP64, ZFR, ZFYVE1, ZMIZ1, ZNF141, ZNF211, ZNF254, ZNF256, ZNF275, ZNF345, ZNF385D, ZNF397, ZNF423, ZNF438, ZNF492, ZNF518B, ZNF521, ZNF543, ZNF568, ZNF630, ZNF668, ZNF677, ZNF711, ZNF729, ZNF749, ZNF75D, ZNF793, ZNF800, ZNF81, ZNF827, ZNF879, ZNRF3, ZSCAN32

Column: pone.0044017.s005.xls-Sheet1-gene; pone.0044017.s006.xlsx-Sheet1-neuron
Caption: allele-biased genes in neurons. (XLS)  Click here for additional data file
Genes (727): AAK1, ABCC4, ACAD10, ACSL3, ACSL4, ADAM19, ADAM7, ADAMTS20, ADAMTS3, ADARB2, ADGRB3, ADGRG2, AEBP2, AFF2, AGPAT5, AJAP1, AKAP12, AKAP6, ALPK2, AMOT, AMPH, ANK2, ANKH, ANKRD27, ANKRD46, AOPEP, AP1AR, AP1M1, AP1S2, APBB2, APC, APOO, APOOL, APPL2, ARAF, ARFGEF3, ARFIP1, ARHGAP17, ARHGAP19, ARHGAP21, ARHGAP24, ARHGAP32, ARHGAP42, ARHGAP6, ARHGEF10, ARID4B, ARK2C, ARL1, ARL15, ARL6, ARMC9, ASIC2, ASXL3, ATE1, ATF6, ATM, ATP1B3, ATRNL1, ATRX, ATXN7L1, AUH, BABAM2, BAZ1A, BCAT1, BEX4, BIVM, BMPR1A, BMPR1B, BRAF, BRWD3, C11orf65, C14orf39, C2orf76, C6orf163, CACNA1A, CACNA1B, CACNA2D1, CACNA2D3, CALD1, CAMK1D, CAMTA1, CASK, CBX1, CCDC117, CCDC15, CCDC171, CCDC85A, CCDC88C, CCDC91, CCDC93, CCND2, CCNY, CCSER1, CD99L2, CDC42EP3, CDH8, CDO1, CDRT4, CELF2, CENPI, CEP192, CEP43, CEP83, CERS6, CERT1, CFAP206, CHCHD3, CHD2, CHFR, CHM, CHN1, CHRM2, CLASP2, CLCN4, CLEC16A, CLMN, CLPB, CLSTN2, CNTN3, CNTN4, CNTN5, CNTN6, CNTNAP2, CNTNAP5, COL24A1, COL4A1, COL4A2, COL9A1, COP1, CORO1C, COX10, CPNE8, CRADD, CREB5, CRIM1, CSNK1E, CTNNA2, CTNNA3, CTNNAL1, CTNNBL1, CTNND2, CXADR, DAB1, DACH2, DCAF10, DCC, DCHS1, DCLK1, DDX17, DGKB, DIP2A, DIP2B, DISC1, DISP1, DKC1, DMXL1, DNER, DNM3, DNTTIP2, DOCK11, DOCK4, DOCK5, DPF3, DPH3, DPP10, DRD2, DRP2, DTWD2, DUSP16, DYNC2H1, DYRK1A, DZIP3, EDA, EFNA1, EGLN1, EIF2S3, EIF4E2, EIF4G3, ELMO1, EML1, EML4, ENO1, ENOX1, ENSA, ENTPD4, EPB41L3, EPC2, EPHA3, EPHA5, EPHB1, ERBB4, ERC2, ERCC5, ERICH3, ESRP1, ESRRG, EXOC4, EYA2, FAM13A, FAM199X, FAM229B, FAM3A, FAM78B, FAT3, FBH1, FBLN7, FBXO8, FDX1, FER, FGF13, FGF14, FGF2, FGGY, FHAD1, FHIT, FHOD3, FKBP5, FLNB, FLRT2, FMN1, FMN2, FMO5, FNBP1L, FNDC3B, FOCAD, FOXP1, FRAS1, FRMD3, FRMD4A, FRMPD3, FRMPD4, FUT9, FYN, GALNT10, GALNT13, GALNT14, GALNT18, GAREM1, GDAP1L1, GEMIN4, GEMIN8, GEN1, GFRA2, GK, GLB1, GLDC, GLI3, GLIPR2, GLIS3, GLS, GNG2, GOSR2, GPATCH2, GPC6, GPM6B, GPR173, GPR34, GRIA1, GRIA3, GRIA4, GRIK3, GRIN2A, GRIP1, GSTO1, GTF2F2, GTPBP4, HAUS6, HDAC8, HEATR3, HIBCH, HIPK2, HS6ST2, HSPH1, IARS1, IDE, IL1RAPL1, ILRUN, IMMP2L, INO80C, INPP4B, IPO7, IQSEC1, IRS1, ITGA9, ITGB8, JAK1, JAKMIP2, JAKMIP3, JAM3, KALRN, KANSL1, KAT2B, KAT8, KCNB2, KCNH7, KCNIP4, KCNJ6, KCNMB2, KCTD8, KDM1B, KDM4C, KHDRBS3, KLF12, KLF7, KLHL15, KLHL4, LAMC2, LARGE1, LCOR, LDB2, LDLRAD3, LIMS1, LIN28A, LINGO2, LIPI, LMO3, LMX1A, LPP, LRBA, LRIG1, LRP12, LRRC40, LRRC8C, LRRC8D, LRRTM3, LRRTM4, LSAMP, MAEA, MAGI1, MAGI2, MAML2, MAML3, MAN2A1, MAP1B, MAP2K4, MAP2K5, MAP4K4, MAPK10, MAPK4, MAST4, MAT2B, MBD5, MCC, MCF2L2, MCM3, MCUR1, ME2, ME3, MED12L, MEF2A, MELK, MERTK, METAP1, METTL13, METTL8, MFHAS1, MGA, MGAT5, MGST1, MID1, MIGA1, MOB1B, MORF4L2, MPP7, MRPL33, MRPS28, MSI2, MTA3, MTCL1, MTFR1, MTHFD1L, MTM1, MTMR12, MTMR7, MTRF1, MTUS2, MYH10, MYO1D, MYSM1, MYT1L, NALF1, NAV2, NBEA, NCALD, NCAM2, NCK2, NCKAP5, NEK4, NELL1, NEO1, NFE2L2, NHSL1, NHSL2, NKAIN2, NLGN1, NLGN4X, NOSTRIN, NPAS3, NR6A1, NRG1, NRG3, NRXN1, NT5C2, NTAQ1, NTF3, NTM, NTRK2, NUAK1, NUDT6, NUF2, NUP214, NUP50, NUP54, NUP62CL, NXT2, OFD1, OPCML, OPHN1, OSGEP, P2RY14, PAG1, PAK2, PAK5, PARD3B, PARP8, PATJ, PCDH15, PCDH19, PCDH9, PCP4, PDE1A, PDE3A, PDE4B, PDGFC, PDHX, PDIA6, PDK3, PDS5B, PDSS2, PELI2, PEX14, PEX2, PIAS1, PIGK, PIR, PKD2, PLA2R1, PLCL2, PLD5, PLEKHA8, PLEKHM3, PLGRKT, PLS1, PLXDC2, PLXNA2, POGK, POLA1, PPFIA1, PPHLN1, PPP2R5E, PRCC, PRDM10, PRDX1, PRICKLE2, PRIMA1, PRKACB, PRKCA, PRKCE, PRKD1, PRKG1, PRKN, PRMT7, PROM1, PRPS2, PSD3, PSMD6, PTBP3, PTCD3, PTCHD4, PTGES3, PTGFRN, PTK2, PTPN2, PTPN4, PTPRD, PTPRG, PTPRK, PTPRM, PTPRN2, PXK, PYROXD1, RAB39B, RAB9B, RABGAP1, RAC1, RAD23B, RAD51B, RAD54B, RALYL, RBBP8, RBFOX1, RBFOX3, RBL2, RBM10, RBM41, RBMS1, RBPMS, RCAN2, RCBTB1, RERE, RESF1, RFC3, RGS17, RGS7, RHBDD1, RILPL1, RINT1, RMP64, RNF130, RNF150, RNF32, ROBO1, ROBO2, RORA, RPA3, RPL13A, RPRD2, RPS6KA6, RRAGB, RUNX1T1, RUVBL1, RWDD2B, SAMD4A, SARAF, SAXO2, SCAMP1, SCML2, SDK1, SEC23IP, SEMA3C, SEMA4D, SEMA6D, SEPTIN6, SESN1, SFRP2, SGCD, SGCE, SGMS1, SH3BGRL2, SH3BP5, SHC4, SHISA9, SHOC2, SHQ1, SHROOM2, SHROOM3, SHROOM4, SKIC3, SLC16A2, SLC25A13, SLC25A24, SLC25A5, SLC25A53, SLC2A13, SLC30A8, SLC35A1, SLC35F3, SLC44A5, SLC8A1, SLC9A9, SLC9D1, SLCO3A1, SLIT1, SLIT2, SLITRK4, SLX4IP, SMARCA1, SMARCB1, SMC6, SMCHD1, SMS, SNCA, SNF8, SNRNP35, SNX13, SOBP, SORCS1, SORCS3, SOX5, SP1, SPAG17, SPATA13, SPC25, SPINK5, SRD5A1, SRP72, SRRM4, SSBP3, STAG2, STIM2, STK39, STMN2, STOX1, STPG2, STX6, SUCLG2, SUFU, SUMF1, SVIL, SWAP70, SYT1, TAB3, TAF1, TAF1B, TAF1D, TAF3, TAFA4, TANC1, TAOK1, TBC1D1, TBC1D22A, TBC1D31, TBC1D9, TBL1X, TBL1XR1, TCEAL4, TCFL5, TCP1, TCP11L1, TDRKH, TENM2, TENM4, THADA, THSD7A, THSD7B, TIAL1, TM9SF2, TMEM135, TMEM164, TMEM68, TMEM98, TMLHE, TMPO, TMTC2, TNFAIP8, TNFRSF19, TOPBP1, TPD52, TPP2, TPRG1L, TRAF5, TRAPPC2, TRAPPC3, TRIM2, TRIM36, TRPM3, TRPS1, TSEN2, TSHZ2, TSPAN13, TSPAN6, TTC28, TTC39C, TTC9, TUBA1C, UBAC2, UBE2E2, UBE3D, UBXN2B, UGGT1, UIMC1, ULK4, UNC13A, UNC5C, UNC80, UPF3B, USP10, USP9X, UST, UTRN, VAT1L, VBP1, VCAN, VIRMA, WASHC5, WDR44, WDR53, WDR70, WNT7A, WWC3, WWOX, XIAP, XKR4, XRN1, YIPF6, YLPM1, YWHAE, ZBTB20, ZBTB21, ZBTB33, ZFAND3, ZFAT, ZFR, ZFYVE1, ZMIZ1, ZNF141, ZNF211, ZNF254, ZNF256, ZNF275, ZNF345, ZNF423, ZNF438, ZNF518B, ZNF521, ZNF543, ZNF568, ZNF630, ZNF677, ZNF711, ZNF749, ZNF793, ZNF800, ZNF81, ZNF827, ZNF879, ZNRF3

Column: pone.0044017.s004.xls-Sheet1-gene; pone.0044017.s006.xlsx-Sheet1-iPSC
Caption: mapped to a total of 314 genes in iPSCs and 801 in differentiating neurons (**Tables S2**)  allele-biased genes in undifferentiated iPSCs. (XLS)  Click here for additional data file
Genes (275): AAK1, ACSL4, ADD2, ADGRF3, ADGRG2, AFG2A, AKAP13, AMMECR1L, ANK2, ANKRD27, ANOS1, AP1S2, AP2A2, AP3B1, APOOL, ARK2N, ARL10, ARNT2, ASAP1, ASCC3, ASXL2, ATAD2B, ATM, ATOSA, ATP9B, ATRX, BBS9, BBX, BEX4, BMPR1A, BORA, BRWD3, C11orf65, C14orf39, C1RL, C3orf52, CACHD1, CACNA2D1, CALD1, CAMTA1, CAPZB, CARD11, CARMIL1, CASK, CAT, CCDC171, CCT3, CD99L2, CDH11, CDKAL1, CEP192, CEP83, CGNL1, CHKA, CHM, CLASP2, CMC1, CNTN4, CORO1C, CRIM1, CSMD2, CTNNA2, CYP51A1, DEPDC1B, DIP2A, DIP2B, DKC1, DLG2, DMXL1, DOCK11, DPPA4, DYRK1A, ECT2, EDA, EFCAB14, EFR3A, EIF2S3, ELL2, EPHA4, EXO1, FAM199X, FARP1, FBXL7, FBXW8, FGF13, FHIP1A, FHL2, FMNL2, FMO5, FRAS1, FUT9, GABRA3, GALNT17, GEMIN8, GFRA1, GK, GLO1, GOSR2, GPC4, GPC6, GPM6B, GRIP1, GSPT1, GSTO2, HDAC2, HELB, HNRNPLL, HS3ST5, HS6ST2, JAKMIP2, KANSL1, KCTD9, KIF4A, KLF8, KLHL15, L2HGDH, LARGE1, LATS2, LCOR, LDLRAD3, LHFPL1, LONRF1, LRIG1, LRRTM4, LSAMP, LUC7L2, MACIR, MAEA, MAGI1, MED14, METTL13, MFN2, MIGA1, MINDY3, MIPEP, MORF4L2, MPP2, MTHFD1, MTM1, MYO1B, MYO1C, NDRG2, NDST1, NDUFAF2, NDUFAF7, NHSL2, NLGN1, NLGN4X, NRG3, NRXN1, NTF3, NUP153, NUP54, NXT2, OFD1, OPCML, OPHN1, P4HA2, PAK2, PARVA, PAX3, PCDH7, PCNX2, PCSK5, PDE5A, PDZRN3, PLA2R1, PLCL2, PNRC2, POGZ, POLA1, PPP6C, PRKG1, PRPS2, PRSS23, PSD3, PSMG1, PTBP3, PTPRD, PTTG1IP, RAB17, RAB39B, RAB9A, RABEP1, RALGPS2, RBAK, RBM41, RBMS1, RBPMS, RCBTB1, RERE, RMP64, RNF144A, RNF220, RNF4, ROBO2, ROCK2, RPRD2, RPS24, RRAGB, RUNX1T1, SCAMP1, SELENOI, SEMA5A, SEPTIN6, SH3BP5, SHB, SHROOM2, SKIC3, SLC25A5, SLITRK4, SMAD2, SMARCA1, SMARCA5, SMARCB1, SMCHD1, SMS, SNTB1, SORL1, SPATS2L, SPIN3, SPINK5, STAG2, STPG2, TAF1, TAF1B, TARBP1, TBC1D4, TBL1X, TBL1XR1, TCEAL4, TCFL5, THSD4, TMED3, TMEM53, TMLHE, TOPBP1, TPM1, TPP2, TRAPPC2, TRMO, TSEN2, TSPAN6, TTC39C, TUSC3, UBE2E2, UBE2E3, UBE2Z, UNC13A, UPF3B, USP49, USP9X, VAT1L, VBP1, VCAN, VSIG10, WASF3, WDR44, WDSUB1, WWC3, XIAP, YIPF6, ZBTB20, ZBTB33, ZFP64, ZNF275, ZNF385D, ZNF397, ZNF492, ZNF677, ZNF729, ZNF75D, ZNRF3, ZSCAN30, ZSCAN32

Column: pone.0044017.s006.xlsx-Sheet1-SZ_genes
Caption: (downloaded from Allen Brain Atlas list of 883 SZ and 244 ASD candidate genes) (**Table S4**)  SZ and ASD genes showing allele-biased expression in iPSCs and neurons (from Allen Brain Atlas list of 883 SZ and 244 ASD candidate genes). (XLSX)  Click here for additional data file
Genes (878): AANAT, ABAT, ABCA13, ABCB1, ACE, ACOX1, ACP1, ACSL4, ACSL6, ACSM1, ACTN2, ADA, ADAM12, ADCYAP1, ADH1B, ADORA2A, ADRA1A, ADRA2A, ADSL, ADSS2, AGAP1, AGER, AGPAT1, AGT, AHCY, AHI1, AIF1, AK1, AKT1, ALDH1A1, ALDH1A2, ALDH1A3, ALDH5A1, ALK, ANK3, ANKHD1, ANKK1, ANKRD12, AP3B1, AP3B2, AP3D1, AP3M1, AP3M2, APOD, APOE, APOL1, APOL2, APOL4, APOL5, APOL6, APP, AQP4, AR, ARC, ARHGAP18, ARHGAP21, ARHGEF10, ARMC3, ARRB2, ARSA, ARVCF, ASCL1, ASPM, ASTN1, ATE1, ATF4, ATF5, ATF6B, ATF7IP, ATN1, ATP2B2, ATP6V1G2, ATXN1, ATXN3, AZIN1, BAG3, BASP1, BCL2L11, BCL2L13, BDNF, BHLHE41, BIK, BIN3, BLOC1S1, BLOC1S2, BLOC1S3, BLOC1S4, BLOC1S5, BLOC1S6, BMAL1, BMAL2, BMP6, BPIFA1, BRD1, BSG, BTBD9, C10orf120, C1QTNF6, C1orf198, C4A, C6, CABIN1, CACNA1A, CACNA1C, CACNA1F, CALCA, CALM2, CALY, CAMK2A, CANX, CAP2, CAPZA2, CARTPT, CASP10, CBS, CCDC141, CCDC60, CCK, CCKAR, CCKBR, CCL2, CCR5, CD14, CD3D, CD4, CD48, CDC42SE2, CDC45, CDK5, CECR2, CELF5, CELSR1, CFB, CFLAR, CHAT, CHGA, CHGB, CHI3L1, CHL1, CHN2, CHODL, CHRFAM7A, CHRM1, CHRM5, CHRNA2, CHRNA3, CHRNA4, CHRNA5, CHRNA7, CHRNB2, CHRNB3, CIT, CLDN10, CLDN11, CLDN14, CLDN5, CLINT1, CLOCK, CNP, CNR1, CNTF, CNTN1, CNTN2, COG2, COMT, COX6A1, CPLX1, CPLX2, CPXM2, CRY2, CSF2RA, CSF2RB, CSNK1D, CSNK1E, CSNK2A1, CSPG5, CTLA4, CTNNA1, CTNNA2, CYP1A2, CYP21A2, CYP26B1, CYP26C1, CYP2C18, CYP2D6, CYP2E1, CYP3A4, CYP3A5, CYP4F8, DAAM1, DAAM2, DAO, DAOA, DBH, DBI, DBP, DCDC2, DDC, DDO, DDR1, DGCR2, DGCR6, DGCR6L, DGCR8, DISC1, DKK1, DKK4, DLG1, DLG4, DLGAP1, DLX1, DNMT3B, DPM1, DPYSL2, DRD1, DRD2, DRD3, DRD4, DRD5, DTNBP1, DUSP6, DYNC1I2, DYNLL1, EBF3, EEF1E1, EGF, EGFR, EGLN1, EGR1, EGR2, EGR3, EGR4, EHMT2, EIF2B1, EIF2B2, EIF2B3, EIF2B4, EIF2B5, ENKUR, ENO1, ENO2, EPHA6, ERBB2, ERBB3, ERBB4, ESD, ESR1, ESR2, ESS2, FAAH, FABP3, FABP7, FAM3B, FAM8A1, FBP1, FCRL3, FEZ1, FGA, FGF1, FGF14, FGF18, FGF2, FGF20, FGF22, FGFBP1, FGFR1, FGFR2, FGFR3, FGFR4, FKBP1A, FKBP5, FLNB, FMO3, FN1, FOXP2, FXN, FXYD1, FXYD2, FXYD5, FXYD6, FYN, FZD3, FZD4, GABBR1, GABRA1, GABRA2, GABRA5, GABRA6, GABRB2, GABRE, GABRG2, GABRP, GAD1, GAD2, GAL3ST1, GALC, GAP43, GAPDH, GC, GCLM, GDNF, GFAP, GFRA1, GFRA2, GFRA3, GFRA4, GH1, GJA5, GJA8, GJC2, GJD2, GLS, GLUL, GMPR, GNAL, GNAO1, GNAS, GNAZ, GNB1L, GNB3, GNPAT, GNRH1, GOT2, GP6, GPC6, GPM6A, GPR158, GPR78, GRB2, GRIA1, GRIA2, GRIA3, GRIA4, GRID1, GRIK1, GRIK2, GRIK3, GRIK4, GRIK5, GRIN1, GRIN2A, GRIN2B, GRIN2C, GRIN2D, GRIN3A, GRIP1, GRK3, GRM3, GRM4, GRM5, GRM7, GRM8, GSC2, GSK3B, GSN, GSS, GSTM1, GSTO1, GSTP1, GSTT2B, GTF2H4, H2AC12, H2BC11, HAL, HIRA, HK1, HMBS, HMX3, HNMT, HOMER1, HOMER2, HOMER3, HORMAD2, HRH1, HRH2, HS3ST2, HS6ST3, HSD17B7, HSPA12A, HSPA1A, HSPA1B, HSPA1L, HSPA5, HTR1A, HTR1B, HTR1D, HTR2A, HTR2C, HTR3A, HTR3B, HTR3C, HTR3D, HTR3E, HTR4, HTR5A, HTR6, HTR7, HTT, HYCC2, ICAM1, IFT54, IGF1, IGF1R, IGF2, IGFBP3, IL10, IL10RA, IL12A, IL12B, IL17RA, IL18, IL18BP, IL18R1, IL18RAP, IL1A, IL1B, IL1RN, IL2, IL2RB, IL3, IL4, IL4R, IL6, IL6R, IL9, IMPA2, INA, INPP1, INPP4A, INPP4B, INPP5A, INPP5D, INPP5J, INPPL1, IPO5, IRS1, ITGA3, ITSN1, JAG1, JAG2, JARID2, KCNH2, KCNH5, KCNN3, KIAA1217, KIF13A, KIF2A, KIF5A, KLF5, KLK8, KMO, KPNA3, KREMEN1, LDLRAD4, LGI1, LHPP, LIF, LMOD1, LSAMP, LSM2, LST1, LTA, LTB, MAG, MAGI1, MAGI2, MAGI3, MAL, MANBA, MAOA, MAOB, MAP1A, MAP4, MAP6, MAPK14, MAPK8IP2, MAPT, MAT1A, MBP, MC5R, MCHR1, MCHR2, MCTP2, MDGA1, MDH1, MED12, MED15, MEGF10, MET, MFRP, MICB, MIF, MITF, MLC1, MLLT10, MMP3, MMP9, MOBP, MOG, MOV10L1, MPPED1, MPZ, MPZL1, MRPL38, MSRA, MSRB2, MTHFD1, MTHFR, MYB, MYH9, MYLIP, MYO18B, MYO9B, MYOZ1, MYT1, NAT1, NCAM1, NCOA7, NCR3, NCSTN, NDE1, NDEL1, NDRG1, NDUFV2, NEFL, NEFM, NEU4, NEUROG1, NFIL3, NFKBIL1, NGF, NGFR, NOS1, NOS1AP, NOS3, NOTCH1, NOTCH2, NOTCH3, NOTCH4, NPAS2, NPAS3, NPSR1, NPTN, NPY, NQO1, NQO2, NR1D1, NR2E1, NR3C1, NR3C2, NR4A1, NR4A2, NR4A3, NRG1, NRG2, NRG3, NRG4, NRGN, NRN1, NRXN1, NRXN3, NTF3, NTNG1, NTNG2, NTRK2, NTRK3, NTS, NTSR1, NUMBL, NUP153, OGG1, OLIG2, OMG, OPRM1, P2RX7, PADI2, PADI4, PAFAH1B1, PAH, PAICS, PANX2, PAWR, PAX3, PAX6, PCDH11X, PCDH11Y, PCDH8, PCDHGC3, PCK1, PCK2, PCM1, PCNT, PDE4B, PDE4D, PDE7B, PDGFRA, PDGFRB, PDLIM2, PDLIM5, PDYN, PEBP4, PEMT, PENK, PER1, PER2, PER3, PGAM1, PGBD1, PGD, PHF21B, PHGDH, PHOX2B, PI4K2B, PI4KA, PI4KB, PICK1, PIK3C2A, PIK3C2B, PIK3C2G, PIK3C3, PIK3CB, PIK3CD, PIK3CG, PIK3R1, PIK3R2, PIK3R3, PIK3R4, PIP4K2A, PIP4K2B, PIP5K1A, PIP5K1B, PIP5K1C, PIWIL2, PLA2G1B, PLA2G4A, PLA2G4C, PLA2G4D, PLA2G6, PLA2G7, PLAA, PLCB1, PLCB3, PLCE1, PLCG1, PLLP, PLP1, PLPP4, PLXNA2, PMCH, PMP22, PNOC, PNPLA8, PNPO, PON1, POU3F1, PPARA, PPARD, PPARG, PPIL2, PPM1F, PPP1R11, PPP1R1B, PPP2R2B, PPP3CA, PPP3CB, PPP3CC, PPP3R1, PPP3R2, PRKCA, PRKCG, PRNP, PRODH, PROZ, PRRC2A, PRSS16, PRX, PSAP, PSEN1, PSEN2, PTAR1, PTEN, PTGDS, PTGFRN, PTGS1, PTGS2, PTPRZ1, PVALB, QKI, RANBP1, RANBP9, RAPGEF6, RASSF7, RBFOX2, RBM24, RBP1, RELA, RELN, RET, RGS10, RGS4, RGS9, RHO, RORB, RPGRIP1L, RPP21, RSRC1, RTN4, RTN4R, RUNX1, RXRB, RYR3, S100B, SACK1F, SCGB1A1, SCRT2, SELENBP1, SEMA3A, SEPSECS, SERPINA1, SERPINA3, SEZ6L, SFRP1, SH2D1B, SHISA5, SHMT1, SIGMAR1, SIL1, SIPA1L3, SIRT5, SLC12A6, SLC15A1, SLC17A7, SLC18A1, SLC18A2, SLC1A1, SLC1A2, SLC1A3, SLC1A4, SLC1A5, SLC1A6, SLC22A4, SLC24A5, SLC25A1, SLC25A12, SLC25A14, SLC25A27, SLC35B3, SLC39A14, SLC44A4, SLC6A1, SLC6A2, SLC6A3, SLC6A4, SLC6A5, SLC6A9, SLIT3, SMARCA2, SMARCC1, SMCHD1, SNAP25, SNAP29, SNAPIN, SNCG, SOD2, SORBS3, SOX10, SP4, SPARCL1, SPP1, SPTAN1, SPTBN4, SREBF2, SRR, SST, ST13, ST6GAL2, ST8SIA2, ST8SIA4, STK24, STK4, STX1A, STX7, SULT4A1, SYN2, SYN3, SYNE1, SYNGAP1, SYNGR1, SYNJ1, SYP, SYT11, TAAR1, TAAR2, TAAR5, TAAR6, TAC1, TACC2, TACR3, TAFA5, TAP2, TBP, TBX1, TCERG1L, TCF4, TCP1, TDO2, TF, TFAP2A, TFAP2B, TFRC, TGFBR2, TGM2, TH, TIMELESS, TIMM17A, TIMP3, TMEM108, TNF, TNFRSF1B, TNXB, TP53, TPH1, TPH2, TPP2, TREM2, TRMT2A, TSC2, TSNAX, TSPAN8, TSPO, TTC13, TTR, TUBA1A, TUBA8, TXNDC5, TYR, TYROBP, TYRP1, UBE2L3, UCP2, UFD1, UGT8, UHMK1, UHRF1, UNC5C, USP46, VAMP2, VDR, VGF, VIPR1, VIPR2, VLDLR, WDPCP, WFS1, WNT2B, WNT5A, WNT7B, WNT8A, XBP1, XRCC1, YWHAB, YWHAE, YWHAG, YWHAH, YWHAZ, ZBED4, ZBTB20, ZBTB9, ZCCHC4, ZDHHC8, ZIC2, ZNF181, ZNF365, ZNF471, ZNF490, ZNF74, ZNF804A, ZNF831

Column: pone.0044017.s006.xlsx-Sheet1-Autism_genes
Genes (243): ABAT, ADA, ADAM23, ADCYAP1, ADORA2A, ADRA2A, ADRA2B, ADRB2, ADSL, AGAP1, AGMO, AGTR2, AHI1, ALDH5A1, ALOX5AP, ANKRD11, APC, AR, ARNT2, ARX, ASIC2, ASL, ASMT, ASS1, ASTN2, ATP10A, AUTS2, AVPR1A, BICDL1, CA3, CA6, CACNA1C, CACNA1D, CACNA1F, CACNA1G, CACNA1H, CADM1, CADPS2, CBS, CD44, CDH10, CDH22, CDH9, CDKL5, CEP290, CHRNA3, CIMAP1D, CNR1, CNTN4, CNTNAP2, COP1, CTNNA3, CUX1, CYP11B1, DAB1, DAPK1, DCUN1D1, DCX, DDC, DDX11, DHCR7, DIAPH3, DIPK2A, DISC1, DLGAP2, DLX1, DLX2, DLX5, DMD, DMPK, DNAAF4, DPP10, DPP6, DPYD, DRD3, DVL1, EGR2, EIF4E, EN2, ESR1, ESR2, ESRRB, EXT1, F13A1, FABP5, FABP7, FBXO33, FBXO40, FEZF2, FHIT, FLT1, FMR1, FOXP2, FRK, FYN, GABRA2, GABRA4, GABRA5, GABRA6, GABRB1, GABRB3, GABRG1, GABRG3, GABRP, GABRR1, GABRR2, GALNT13, GLO1, GLRA1, GLRA2, GLRA3, GLRB, GRIK2, GRIN2A, GRM6, GRM8, GRPR, GSTM1, HLA-A, HLA-DRB1, HOXA1, HRAS, HSD11B1, HTR1B, HTR3A, HTR3C, HTR7, ID2, IL1RAPL1, IMMP2L, INPP1, ITGA4, ITGB3, ITGB7, JMJD1C, KCNMA1, KCNN3, KIAA1586, LAMB1, LARGE1, LRFN5, LRP8, LRRC1, LRRN3, LZTS2, MAOA, MAP2, MARK1, MBD1, MBD3, MBD4, MBP, MCPH1, MDGA2, MECP2, MET, MTF1, MYO16, NBEA, NCAM1, NF1, NLGN1, NLGN3, NLGN4X, NOS2, NPAS2, NPY1R, NPY5R, NR3C1, NRCAM, NRP2, NRXN1, NSMCE3, NTF4, NTNG1, NTRK1, NTRK3, OMG, OPRM1, OR1C1, OXTR, PCDH10, PCDH9, PENK, PER1, PIK3CG, PITX1, PLAUR, PLN, PON1, PRKCB, PRKN, PTCHD1, PTEN, PTGS2, RAB39B, RAI1, RAPGEF4, RB1CC1, RBFOX1, REEP3, RELN, REST, RHOXF1, RIMS3, RPL10, RPS6KA2, SCN1A, SCN2A, SCN2B, SCN3A, SDC2, SEMA5A, SEZ6L2, SLC1A1, SLC1A6, SLC25A12, SLC4A10, SLC6A1, SLC6A11, SLC6A12, SLC6A13, SLC6A4, SLC6A8, SLC9A9, ST7, STK39, SUCLG2, SYPL1, SYT17, TDO2, TH, TPH2, TSC1, TSC2, TSN, TSPOAP1, UBE2H, UBE3A, VASH1, VIPR2, WNT2, XPC

Column: pone.0044017.s006.xlsx-Sheet1-SZ_candidates_in_iPSC
Genes (17): ACSL4, AP3B1, CTNNA2, GFRA1, GPC6, GRIP1, LSAMP, MAGI1, MTHFD1, NRG3, NRXN1, NTF3, NUP153, PAX3, SMCHD1, TPP2, ZBTB20

Column: pone.0044017.s006.xlsx-Sheet1-ASD_candidates_in_iPSC
Genes (9): ARNT2, CNTN4, GLO1, LARGE1, NLGN1, NLGN4X, NRXN1, RAB39B, SEMA5A

Column: pone.0044017.s006.xlsx-Sheet1-SZ_candidates_in_SZ
Genes (48): ACSL4, ARHGAP21, ARHGEF10, ATE1, CACNA1A, CSNK1E, CTNNA2, DISC1, DRD2, EGLN1, ENO1, ERBB4, FGF14, FGF2, FKBP5, FLNB, FYN, GFRA2, GLS, GPC6, GRIA1, GRIA3, GRIA4, GRIK3, GRIN2A, GRIP1, GSTO1, INPP4B, IRS1, LSAMP, MAGI1, MAGI2, NPAS3, NRG1, NRG3, NRXN1, NTF3, NTRK2, PDE4B, PLXNA2, PRKCA, PTGFRN, SMCHD1, TCP1, TPP2, UNC5C, YWHAE, ZBTB20

Column: pone.0044017.s006.xlsx-Sheet1-ASD_candidates_in_ASD
Genes (26): APC, ASIC2, CNTN4, CNTNAP2, COP1, CTNNA3, DAB1, DISC1, DPP10, FHIT, FYN, GALNT13, GRIN2A, IL1RAPL1, IMMP2L, LARGE1, NBEA, NLGN1, NLGN4X, NRXN1, PCDH9, PRKN, RAB39B, SLC9A9, STK39, SUCLG2
